Paper: PMC12663859
Source: Rummagene, which extracts columns of genes from supplementary tables. Genes are given as human symbols even where the study used another organism, and not in the table's order.

Column: JEV2-14-e70208-s004.xlsx-Sheet2-group
Genes (61): PTPRN COL1A1 PRKCSH DDOST ITGA1 OGN COL6A3 DNAJC3 LCN2 PFKM GNPTG IGFBP2 CLUL1 FGA RCN1 PTN FGB FGFR3 CPVL BCAP31 IL18BP CKAP4 CALR PDIA3 CYFIP2 SAR1A TMX1 CLCC1 RPS13 PRDX4 COL1A2 GXYLT1 RPN1 VAPA PPIB MMRN1 FGG TOR1AIP2 GANAB TXNDC5 RRBP1 CYB5R3 ASPH P4HB COL15A1 CES1 CYB5B PDIA6 LOX PRELP COPB2 MTDH COL3A1 LRPAP1 FBLN1 OMD FZD8 PDIA4 COL7A1 RTN4 STC2
